Paper: PMC9329443
Source: Rummagene, which extracts columns of genes from supplementary tables. Genes are given as human symbols even where the study used another organism, and not in the table's order.

Column: 41598_2022_16409_MOESM1_ESM.xlsx-Suppl_Table_3-Unnamed_1
Caption: by Nanodrop 2000 spectrophotometer (NanoDrop Products, Wilmington, DE, USA). Both PIK3CA (E542K, E542Q, C420R, H**1**)  Supplementary Tables
Genes (475): AAK1, ABHD2, ABRAXAS2, ACBD3, ACSL4, ACVR2A, ACVR2B, ADD3, AFF1, AFF3, AGGF1, AGO3, AKAP11, AKAP19, AKTIP, ALG13, AMMECR1, ANK2, ANKIB1, ANKRD12, ANKRD46, APC, APPBP2, ARAP2, ARFIP1, ARL4C, ARMC8, ASAP1, ASH1L, ASPH, ASXL2, ATAD2B, ATL2, ATP6V1C1, ATRX, ATXN1, AZIN1, B4GALT6, BACH1, BACH2, BCL11A, BCL11B, BICRAL, BLOC1S6, BNIP3L, BRWD1, BTAF1, BTBD1, CAMSAP2, CAPRIN1, CAV1, CBFB, CCDC6, CCND2, CCNT2, CCSER2, CD164, CD1E, CD47, CDC14A, CDC50A, CDK19, CDK8, CDV3, CELF2, CEP170, CERS6, CHD7, CHD9, CHST15, CLTC, CNN3, COL15A1, COPS8, CPD, CPEB3, CPNE3, CPSF6, CREB1, CREB5, CREBRF, CRIM1, CRK, CSGALNACT1, CSRNP3, CUL3, DAZAP2, DCLK1, DCTN4, DCUN1D4, DCUN1D5, DDHD1, DDR2, DDX3X, DDX5, DESI2, DICER1, DIS3, DIXDC1, DMTF1, DNAJB14, DNAJB4, DNAJC27, DPYD, DPYSL2, DR1, DTNA, DYNC1I2, DYNC1LI2, DYRK1A, E2F3, ECT2, EDNRB, ELK3, ELL2, EMSY, ENAH, EPS8, ERBB4, ERLIN1, ETF1, ETV1, ETV5, FAM13A, FAM3C, FAM81A, FAM9C, FBXL3, FBXO11, FBXO21, FBXW11, FBXW2, FEM1C, FGD6, FKBP5, FNBP1L, FNBP4, FNDC3A, FNDC3B, FOXJ3, FOXN3, FRS2, FZD3, G3BP2, GAS2, GDE1, GJA1, GJC1, GMFB, GNAI3, GNG12, GNPDA2, GOLGA8A, GOLGA8B, GOSR1, GPR137B, GPR180, GPR85, GRIN2A, HECTD2, HIC2, HIPK1, HLF, HMGA2, HMGB1, HMGB3, HMGXB4, HNRNPA3, HNRNPR, HP1BP3, HSPA13, IGF2BP1, IL6ST, INO80D, ITGAV, ITPRIPL2, KANSL1, KAT2B, KAT6A, KCMF1, KDM1B, KDM5B, KDM7A, KIAA0232, KIF5B, KLF9, KLHDC10, KLHL15, KLHL2, KLHL24, KLHL28, KMT2A, KMT2B, KMT5B, KRAS, LANCL1, LARP4B, LATS2, LBR, LCOR, LCORL, LEPROTL1, LGR4, LIMA1, LIN7C, LNPK, LPGAT1, LPP, LRRC4C, LUC7L2, LYST, MAPK1IP1L, MAPK9, MAPRE1, MARCHF5, MARCHF7, MAT2A, MAT2B, MATR3, MBD2, MBNL1, MBNL2, MDFIC, MED1, MED13, MED13L, METAP1, MID1, MKLN1, MLLT10, MON2, MRTFB, MSMO1, MTMR4, MTUS2, MXI1, MYBL1, MYLK, MYT1L, N4BP2L2, NAA16, NAB1, NAV3, NBR1, NCOA1, NEBL, NEDD4L, NEK1, NET1, NFAT5, NFIB, NFYB, NIBAN1, NPAT, NR2F2, NR3C1, NRCAM, NRIP1, NRP1, NSD2, NTN4, NUDT21, OCIAD1, OGA, ONECUT2, OSBPL9, OXR1, PAFAH1B1, PAG1, PALLD, PALM2AKAP2, PAPOLA, PCGF5, PCLO, PCNP, PCYT1B, PDK3, PDS5A, PEG10, PEG3, PGM2L1, PHC3, PHF12, PHF20, PHIP, PHTF2, PICALM, PIK3R1, PIK3R3, PIKFYVE, PITPNB, PKN2, PLCB1, PLPPR4, PLS1, PNRC1, PON2, PPFIA1, PPP1CB, PPP1R15B, PPP2CB, PPP2R2A, PPP2R5C, PPP3CA, PPTC7, PRDM2, PRDM8, PRRX1, PSD3, PTAR1, PTBP1, PTBP2, PTBP3, PTEN, PTPRE, PTPRG, PTPRT, PURA, PURB, QKI, R3HDM1, RAB14, RAB22A, RAB7A, RABGAP1, RABGAP1L, RBMS1, RCHY1, RCOR3, RECK, RETREG3, RFK, RHOQ, RIT1, RLIM, RND3, RNF138, ROCK2, RPP14, RPS6KA3, RPS6KB1, RSBN1, RTKN2, RYBP, S100PBP, SAR1B, SDC2, SEC23A, SEC62, SERBP1, SERF1A, SERF1B, SERP1, SERTAD2, SET, SH3TC2, SLC17A7, SLC25A36, SLC33A1, SLC4A4, SLC5A3, SLC7A11, SMAD2, SMAD5, SOCS5, SOCS6, SON, SOS1, SOX11, SOX4, SOX9, SP9, SPIN1, SPRED1, SRPK2, SRSF10, SRSF2, SRSF3, SS18L1, STAG1, STAG2, STK38, SUCO, SYNCRIP, SYNE1, SYNE2, TAOK3, TARDBP, TBL1XR1, TCF7L1, TENT4B, TET2, THBS1, THRB, THUMPD1, TIMM17A, TJP2, TLE4, TLR4, TM9SF3, TMCC1, TMED10, TMEM168, TMEM170B, TMEM260, TMEM41B, TMEM47, TMEM50B, TMF1, TMT1A, TNRC6A, TNRC6B, TOB2, TOPORS, TOX, TP53INP1, TPD52, TRAM1, TRIM2, TRIM33, TRIM37, TRUB1, TSG101, TSN, TSNAX, TSR1, U2SURP, UBE2B, UBE2J1, UBP1, UEVLD, USP24, USP42, UXS1, VAPA, VEZF1, VKORC1L1, WAPL, WDFY3, WDR26, WDR47, WDR82, WNT16, WNT5A, WWP1, YAP1, YIPF4, YPEL2, YTHDC2, YTHDF3, YWHAQ, ZBTB11, ZBTB18, ZBTB34, ZBTB5, ZC3H12C, ZC3HAV1L, ZCCHC2, ZDHHC17, ZEB1, ZFHX3, ZFHX4, ZFP36L1, ZFP36L2, ZFX, ZNF148, ZNF264, ZNF292, ZNF507, ZNF518A, ZNF711, ZNF800, ZPLD1, ZRANB1, ZZZ3

Column: 41598_2022_16409_MOESM1_ESM.xlsx-Suppl_Table_4-Unnamed_1
Caption: by Nanodrop 2000 spectrophotometer (NanoDrop Products, Wilmington, DE, USA). Both PIK3CA (E542K, E542Q, C420R, H**1**)  Supplementary Tables
Genes (1213): A2ML1, ABCC1, ABCC6, ABCF3, ABCG2, ABCG8, ABHD13, ABHD18, ABLIM1, ACAN, ACER2, ACOT12, ACVR1B, ACYP1, ADAM17, ADAM9, ADAMTS4, ADAMTS9, ADCY9, ADCYAP1R1, AFF2, AFF4, AFTPH, AGO3, AGPS, AGTRAP, AHR, AIFM2, AIRIM, AJAP1, AKAIN1, AKAP11, AKAP12, AKAP17A, ALDH1A1, ALDH1A3, ALDH9A1, AMMECR1, ANK3, ANKRD1, ANKRD13C, ANKRD44, AP1M1, AP3M2, AP5M1, APOE, APOL6, AR, ARF3, ARF6, ARHGAP12, ARL15, ARL2BP, ARL6IP6, ARNT, ARRB2, ARRDC3, ARSJ, ASAH2B, ASB1, ASCC1, ASH1L, ASS1, ATAT1, ATF6, ATF7IP, ATF7IP2, ATG10, ATG2B, ATG5, ATM, ATOH8, ATP2B1, ATP6V0E1, ATP8A1, ATP8B1, ATP9A, ATXN3, ATXN7, ATXN7L3B, B3GALT5, B4GALT5, B4GALT6, BACH1, BAG2, BAMBI, BAX, BAZ2A, BCL2, BCL2L11, BECN1, BEX4, BHLHE40, BLOC1S2, BLOC1S4, BLOC1S6, BLTP2, BLTP3A, BMP10, BMP3, BMPR2, BPGM, BRCA1, BRI3BP, BRMS1L, BSN, BTBD3, C10orf71, C18orf32, C1QTNF9, C1orf216, C1orf226, C2orf69, C8A, CA8, CACFD1, CACNG8, CACUL1, CADPS2, CALHM5, CAPRIN2, CARM1, CASD1, CAV1, CBX3, CBX4, CBY3, CCDC160, CCDC169, CCDC174, CCDC59, CCDC6, CCDC77, CCDC80, CCDC88C, CCL22, CCN2, CCN4, CCND1, CCND2, CCNG1, CCNK, CCNL1, CCNQ, CCR7, CCT4, CD180, CD19, CD2AP, CD44, CD46, CD99, CDC50A, CDH1, CDH13, CDH2, CDK17, CDK6, CDK9, CDKN1A, CDKN1B, CDKN1C, CDX2, CEBPA, CEMIP2, CENPO, CEP120, CEP135, CEP162, CEP55, CFAP418, CFI, CFL2, CHAF1B, CHCHD4, CHCHD7, CHD9, CHEK1, CHL1, CHMP2B, CHRFAM7A, CHST15, CIAO2A, CISD2, CLCC1, CLEC12A, CLEC14A, CLEC4D, CLIC4, CLSTN3, CLTC, CNEP1R1, CNKSR3, COBLL1, COL16A1, COL19A1, COL27A1, COL4A5, COPS2, COX10, COX15, CPEB4, CPOX, CPSF6, CRB2, CREBZF, CRIPT, CRK, CRLS1, CRY2, CSGALNACT1, CSMD2, CSNK1A1, CSNK2A1, CSRNP3, CSRP2, CST5, CTDSPL, CTNNB1, CTSC, CTTNBP2NL, CUL5, CYLD, DAZAP2, DBT, DCAF4, DCBLD2, DCP2, DCST1, DDB1, DDHD1, DDI2, DDIT4, DDR1, DDX19B, DDX27, DDX39B, DDX3X, DDX52, DENND2C, DMXL1, DNAJA4, DNAJC19, DNAJC7, DNTTIP2, DOK6, DONSON, DPY19L3, DRAM1, DRAXIN, DRC5, DRC9, DSEL, DSG2, DUSP18, DUSP5, DUSP6, DYNAP, DYNC1LI2, DYRK2, E2F2, E2F3, E2F5, EAF1, EDN1, EED, EEF2K, EFCAB14, EFHD2, EGR1, EGR3, EHD2, EID1, EIF5, ELK1, ELK4, ELOF1, EMSY, EN2, ENAH, EPHA5, EPHB3, EPS15, EPS8, ERBB2, ERBB3, EREG, ERN1, ESYT2, ETFDH, ETNK1, ETS1, ETS2, EXTL3, EYA4, F2RL1, FAM13A, FAM177A1, FAM180B, FAM216B, FAM222B, FAM3C, FAM47B, FAM47E-STBD1, FASLG, FASTKD4, FAT1, FAT3, FBXO11, FBXO28, FBXO33, FBXO34, FBXO9, FGF2, FGF9, FGFBP3, FHIP1B, FHIP2A, FHOD1, FICD, FIG4, FKBP10, FKBP14, FKBP1A, FKBP1C, FKBP7, FMC1-LUC7L2, FNDC3B, FOS, FOXK2, FOXL1, FOXL2NB, FOXP4, FRA10AC1, FRMPD3, FSD1L, FSIP1, FXN, FXYD6, FZD4, FZD6, G3BP2, GABPB1, GADD45G, GALNT17, GANAB, GASK1A, GATA6, GATAD2B, GCK, GCNT1, GDNF, GDPGP1, GEMIN6, GFPT2, GGA3, GID4, GIGYF1, GJB7, GK5, GLCCI1, GM2A, GNA14, GNAI1, GNAI3, GNAS, GNS, GOLGA1, GOLGA8B, GOLIM4, GOSR2, GOT1, GPD1L, GPR137B, GPR21, GPR50, GPR78, GPR83, GPRASP3, GPRIN3, GPX6, GREB1L, GREM1, GRIN2A, GRIPAP1, GRK2, GSK3B, GSKIP, GSN, GSTM2, GTPBP3, GTPBP8, H1-0, H3-3B, H3C4, HACD3, HAT1, HDAC6, HECW2, HEMGN, HEPHL1, HERC3, HEY2, HFM1, HHIP, HIC2, HIF1A, HIGD2A, HIPK2, HK2, HLA-B, HLF, HMGA2, HMGB2, HMGN5, HNRNPAB, HNRNPH1, HOOK3, HPS4, HRAS, HRK, HSD17B12, HSD17B3, HSP90B1, HSPA13, HSPA1B, HSPA5, HUWE1, HYCC2, ICAM1, ID2, ID4, IDS, IFNA6, IFNAR2, IFNG, IFT38, IFTAP, IGBP1, IGF1, IGF1R, IKBKB, IKBKG, IL1A, IL1RAPL1, IL20RB, IL5RA, IL6ST, INCENP, INO80D, INPP4B, INTU, IPO5, IRAK1BP1, IRS1, ISLR2, ITGA3, ITGBL1, JAG1, JAZF1, JCAD, JPH2, JUNB, KAT2B, KBTBD3, KCNA4, KCNB1, KCNC4, KCNJ12, KCNJ3, KCNK1, KCNK10, KCTD16, KCTD2, KCTD3, KDM5A, KHDC4, KIF13A, KIF2C, KIF3B, KIF5C, KL, KLF6, KLHL15, KLHL23, KLHL24, KLHL3, KLHL42, KLRC4, KMT2A, KMT2E, KPNA1, KPNA4, KRABD4, KRAS, KRTAP4-9, KYNU, LAMA3, LAMTOR3, LANCL3, LAPTM4B, LARP4B, LAX1, LBR, LCLAT1, LDLR, LFNG, LGALSL, LIF, LILRB1, LILRB2, LIN52, LIN54, LIN7A, LMAN1, LMX1A, LNPEP, LONRF1, LONRF3, LPAR3, LPCAT1, LPGAT1, LRFN1, LRP8, LRRC17, LRRC63, LRRC8D, LRRN3, LSM14A, LUC7L2, LYRM7, LYSMD3, MACC1, MACROH2A1, MADD, MAFB, MAN1A2, MAP2K1, MAP3K10, MAP3K11, MAP3K3, MAP3K4, MAP3K9, MAP4K3, MAP4K4, MAPK1, MAPK1IP1L, MAPK6, MARCHF5, MATN1, MAZ, MC2R, MCCC2, MCL1, MCOLN2, MCTS1, MEAK7, MECP2, MED24, MED28, MED6, MEF2D, MESD, METAP1, METTL16, MGAT5, MICA, MIDEAS, MIGA2, MLF2, MLLT6, MLXIP, MMAB, MMP14, MOB1A, MOB1B, MOB3B, MOBP, MON1B, MOSMO, MOSPD1, MRPL34, MRPS14, MT-ND2, MTA3, MTCL1, MTF1, MTMR12, MTMR3, MTO1, MTPN, MTRF1L, MTUS1, MTX3, MUC15, MVB12B, MXD1, MYADM, NAA15, NAA50, NAB2, NACC1, NACC2, NBPF10, NBPF14, NCAPG, NCOA3, NCOA7, NDRG4, NDUFS1, NDUFS2, NECAB1, NECTIN1, NEXMIF, NFAM1, NFAT5, NFATC2, NFKB1, NFYB, NHLRC3, NIN, NKAPD1, NKTR, NKX3-2, NLK, NLRP8, NMRK1, NMRK2, NMT2, NOL10, NOL4, NOTCH1, NOTCH2, NPAP1, NPBWR1, NPM3, NPTXR, NR2C2, NR3C1, NR6A1, NRAS, NRP1, NSD2, NSUN3, NUDT12, NUDT3, NUP205, NUP37, NUP58, NUS1, OCA2, OCIAD2, OCLN, OPN5, OR11A1, OSBPL3, OSCP1, OTUD1, OTX2, OXSR1, P2RY1, PABPC1, PAG1, PAGR1, PAK4, PAK6, PALM2AKAP2, PALS1, PANK3, PAPPA, PAQR5, PARD3B, PAX3, PAX8, PBRM1, PBX3, PCDH7, PCDHA1, PCDHA10, PCDHA11, PCDHA12, PCDHA13, PCDHA2, PCDHA3, PCDHA4, PCDHA5, PCDHA6, PCDHA7, PCDHA8, PCDHAC1, PCDHAC2, PCDHB6, PCDHB8, PCLAF, PCNX1, PDAP1, PDCD10, PDE11A, PDE4D, PDGFRA, PDIA6, PDK3, PEAK1, PEBP1, PEDS1, PEDS1-UBE2V1, PELP1, PER2, PFKFB2, PGAP1, PGD, PGR, PHACTR2, PHACTR4, PHAX, PHC3, PHEX, PHF8, PHKA1, PHLDA1, PHLPP2, PHOX2A, PHOX2B, PHPT1, PIAS1, PIAS3, PIK3CD, PIK3CG, PIK3R1, PIN1, PITPNB, PKM, PKNOX1, PLA2G4C, PLAAT5, PLAG1, PLCL1, PLCL2, PLCXD1, PLEKHA2, PLEKHG2, PLGRKT, PLPBP, PLPP3, PLPP4, PLRG1, PLXDC2, PLXNC1, PLXND1, PMAIP1, PNKD, PNRC1, PNRC2, PODXL, POLA2, POLR2F, POT1, PPARGC1A, PPARGC1B, PPM1A, PPP1R1C, PPP1R9A, PPP2R5E, PPP3CA, PPTC7, PRAMEF11, PRAMEF15, PRAMEF26, PRAMEF4, PRAMEF9, PRAP1, PRDX3, PRKCD, PRKN, PRKX, PRLR, PROX1, PRR4, PRRC2B, PRRC2C, PRRG3, PRSS23, PSAPL1, PSG11, PSG3, PSMD9, PSME3IP1, PTBP3, PTCD2, PTEN, PTGR3, PTGS2, PTP4A2, PTPDC1, PTPN11, PTPN22, PTPN3, PTPRZ1, PUM1, PURB, PVRIG, QKI, QSOX1, QSOX2, QTMAN, RAB1A, RAB21, RAB2B, RABGAP1, RAD54L2, RALA, RAN, RAP1B, RAP2B, RAPGEF1, RAPH1, RASSF1, RASSF6, RBM25, RBM41, RBM43, RCC1, RCOR1, RDX, REEP3, RER1, RESF1, RGMB, RGS16, RGS17, RGS5, RHCG, RHOG, RHOQ, RIC8A, RIMS3, RIOX2, RLF, RLIG1, RLIM, RND1, RNF11, RNF115, RNF121, RNF187, RNF2, RNF213, RNF34, RNF6, RNMT, ROPN1L, RORA, RP2, RPL13A, RPL14, RPS6KA3, RPS8, RSBN1L, RSF1, RUNX1, RUSF1, S100A1, SAMD8, SAMHD1, SASH1, SBF1, SCAMP2, SCD, SCIN, SCN8A, SEMA4C, SEMA4F, SEPTIN9, SERINC1, SERPINH1, SESN2, SETD2, SF1, SGIP1, SGPL1, SH3BGRL, SH3PXD2A, SHOC2, SHROOM1, SIK2, SIK3, SIPA1L1, SIRT1, SIX6, SLC10A7, SLC12A2, SLC16A10, SLC16A9, SLC19A2, SLC1A4, SLC22A4, SLC23A3, SLC25A25, SLC25A37, SLC26A2, SLC27A1, SLC30A6, SLC35B4, SLC35E3, SLC35G2, SLC35G3, SLC36A1, SLC37A3, SLC38A2, SLC44A1, SLC5A7, SLC6A6, SLC7A1, SLC7A11, SLC8A1, SLCO1B3, SLCO2A1, SLCO5A1, SLFN13, SLITRK4, SMAD2, SMAD3, SMAD4, SMARCA2, SMCHD1, SMCR8, SMG1, SMIM15, SMYD4, SNAI1, SNAI2, SNAP25, SNRK, SNRNP48, SNTB1, SOD2, SORBS3, SORT1, SOX5, SOX9, SP1, SPATA13, SPATS2, SPCS2, SPDYE1, SPIRE1, SPOCK2, SPOPL, SPRING1, SPRY2, SPTLC3, SRCAP, SREK1, SRGAP1, SRGAP2, SRGN, SRPK2, SRSF7, SS18, SSX2IP, STAG1, STAG2, STAM, STARD8, STAT3, STAT5A, STC2, STK36, STRBP, STRN, STX2, STYX, SULT1E1, SUMO1, SUV39H2, SV2B, SYNGR2, SYNRG, SYT17, SYT2, SYT5, SYTL4, TAAR6, TAB2, TAB3, TAF15, TAF1D, TAF2, TAF8, TANK, TAOK1, TAS2R30, TAT, TATDN2, TBC1D13, TBC1D21, TBC1D2B, TBC1D7, TBCK, TBL1XR1, TBPL1, TBX4, TCF15, TCF21, TCF4, TEAD4, TECRL, TEF, TENT4B, TERT, TFCP2, TFDP2, TFRC, TGFB2, TGFBR1, TGFBR3, TGFBRAP1, TGIF2, TIAL1, TIGIT, TIMM10, TIMP1, TIPRL, TM9SF3, TMCC1, TMED4, TMED5, TMEM132B, TMEM14A, TMEM161B, TMEM18, TMEM192, TMEM245, TMEM45A, TMEM54, TMEM64, TMEM79, TMEM94, TMF1, TMOD2, TMPPE, TMPRSS11A, TNFRSF11B, TNFRSF13C, TNFSF4, TNIP1, TNPO1, TNRC6B, TNRC6C, TOPBP1, TOR1AIP2, TPCN2, TRAF5, TRAPPC2B, TRERF1, TRIM10, TRIM2, TRMT112, TSC22D1, TSG101, TSHR, TSPAN1, TSPAN14, TSPAN2, TSPAN3, TTPAL, TUBB, TUBB2A, TUBD1, TUBG1, TUSC1, TUSC3, TWIST1, UBA2, UBE2H, UBE2V1, UBL3, UBN2, UBTF, UCHL1, UCHL3, UCK2, UGT2B4, UGT3A1, UGT8, ULK1, UNC5B, UNC5C, UNG, USF3, USP27X, USP28, VAC14, VANGL1, VAPB, VASP, VAV3, VCAM1, VEGFA, VENTX, VPS33A, VPS53, VTA1, WAPL, WASHC5, WDFY3, WDR17, WDR3, WDR72, WDTC1, WIF1, WNK1, WNK2, WNK3, WNT16, WNT2, WNT2B, WNT3A, WNT7A, WNT9A, WSCD2, XIAP, XPNPEP3, XRRA1, YAE1, YOD1, ZBED3, ZBTB20, ZBTB33, ZBTB37, ZBTB4, ZBTB42, ZC3H6, ZC3HAV1L, ZDHHC15, ZDHHC17, ZDHHC21, ZDHHC22, ZDHHC24, ZDHHC5, ZDHHC7, ZDHHC9, ZEB2, ZFAND6, ZFP1, ZFP36L1, ZFP36L2, ZFP69B, ZKSCAN4, ZMAT4, ZMYM2, ZNF106, ZNF107, ZNF117, ZNF12, ZNF121, ZNF136, ZNF148, ZNF175, ZNF195, ZNF215, ZNF23, ZNF25, ZNF253, ZNF264, ZNF266, ZNF268, ZNF35, ZNF350, ZNF384, ZNF394, ZNF415, ZNF426, ZNF428, ZNF431, ZNF439, ZNF440, ZNF445, ZNF449, ZNF468, ZNF487, ZNF525, ZNF544, ZNF551, ZNF556, ZNF557, ZNF558, ZNF562, ZNF584, ZNF585B, ZNF594, ZNF597, ZNF610, ZNF611, ZNF616, ZNF625, ZNF652, ZNF664, ZNF667, ZNF669, ZNF670, ZNF699, ZNF763, ZNF772, ZNF780A, ZNF780B, ZNF791, ZNF829, ZNF83, ZNF844, ZNF846, ZXDA, ZXDB
